Paper: PMC8400856
Source: Rummagene, which extracts columns of genes from supplementary tables. Genes are given as human symbols even where the study used another organism, and not in the table's order.

Column: life-11-00843.nxml--Target
Caption: ICI with specific targeted agents mainly directed to the tumor microenvironment, as reported in **Table 4**  Clinical trials with molecular targeting agents coupled with PD-1/PD-L1 inhibitors (http://clinicaltrials.gov/, accessed on 1 June 2021)Multi-kinaseFAKGalectin-9MesothelinCXCL12HDACTGFβRIMETCSF1RSTAT3Hematopoietic stem cellsICOSBTKJAK1
Genes (9): CSF1R, MET, JAK1, PTK2, CXCL12, HDAC9, ICOS, STAT3, BTK
